Source: Rummagene, which extracts columns of genes from supplementary tables. Genes are given as human symbols even where the study used another organism, and not in the table's order.

Genes (6): CD19 CD38 CD4 CXCR3 CXCR5 PTPRC
Column: v1.xml--Marker

Paper: PMC7200018
